Gene lists read by software from the paper's tables and supplementary files (Rummagene). Names were converted to human gene symbols, whatever the organism studied; row order is not kept.

Genes (7): AMFR, RNF183, SYVN1, RNF186, SH3RF1, STUB1, MARCHF5
Column: ijms-22-01526.nxml--E3_ligase
Caption: deubiquitination modification of UPR-related proteins by some deubiquitinases can also regulate ER stress progression (**Table 2**)  DUBs and target proteins involved in ER stressERADUSP13USP19HRD1YOD1UPRUSP14BAP1USP5

Genes (7): USP14, SYVN1, USP5, USP13, USP19, BAP1, YOD1
Column: ijms-22-01526.nxml--DUB

Paper: PMC7913544
